Paper: PMC3734385
Source: Rummagene, which extracts columns of genes from supplementary tables. Genes are given as human symbols even where the study used another organism, and not in the table's order.

Column: v1.xml-Table_1-Gene_Symbol
Genes (9): TP53, HRAS, FBXW7, NOTCH1, PTEN, PIK3CA, CDKN2A, FAT1, EGFR
